Source: Rummagene, which extracts columns of genes from supplementary tables. Genes are given as human symbols even where the study used another organism, and not in the table's order.

Genes (51): AGK, AKR1E2, AQP5, BFSP1, BFSP2, CHMP4B, COL4A1, CRYAA, CRYAB, CRYBA1, CRYBA2, CRYBA4, CRYBB1, CRYBB2, CRYBB3, CRYGA, CRYGB, CRYGC, CRYGD, CRYGS, CYP51A1, DNMBP, EPHA2, FOXE3, FYCO1, GALK1, GCNT2, GJA3, GJA8, HSF4, LEMD2, LIM2, LONP1, LSS, MAF, MIP, NHS, PANK4, PAX6, PIKFYVE, PITX3, RNLS, RRAGA, SLC16A12, TDRD7, TMEM114, TRPM3, UNC45B, VIM, WDR87, WFS1
Column: genes-15-00785.nxml-Table_1-Gene

Paper: PMC11202810
